Paper: PMC5861488
Gene lists read by software from the paper's tables and supplementary files (Rummagene). Names were converted to human gene symbols, whatever the organism studied; row order is not kept.

Column: 12918_2018_541_MOESM1_ESM.docx-1-Target_protein
Caption: from patients’ tumor and normal tissue samples were downloaded from TCGA website (http://cancergenome.nih.gov/) in 20**1**  Table S1. Data description of TCGA RNA sequencing data. Table S2. List of antibody-drug conjugates. Figure S1. Distribution of tumor sample-specific gene expression in 14 cancer types. Totally 20,531 genes, 519 cell surface marker, and significant cell surface hits (log2Delta > 1 and p-value < 0.01) are illustrated in grey, yellow, and red, respectively. Figure S2. Western blot analysis of the MUC 4, MSLN and SLC7A11 expression on STK11 mutant, restored and wild type cell lines. (A) gene expression on STK11 mutant, restored and wild-type cell lines on 2D culture status and (B) on 3D culture status. (DOCX 1902 kb)
Genes (18): MSLN, CEACAM5, SLC44A4, FOLH1, CA6, CA9, SLITRK6, EGFR, NECTIN4, SLC39A6, DLL3, ENPP3, FGFR2, STEAP1, CD70, SLC34A2, GPNMB, ERBB2

Column: 12918_2018_541_MOESM1_ESM.docx-1-Target_gene
Genes (29): CA9, CA6, SLC44A4, KIT, GPNMB, GUCY2C, SLC34A2, CDH3, NECTIN4, F3, ITGA5, CD70, ENPP3, SLC39A6, MSLN, EFNA4, STEAP1, EPHA2, SLITRK6, FOLR1, TPBG, ERBB2, FGFR2, CEACAM5, TACSTD2, EGFR, FOLH1, LYPD3, DLL3
